Paper: PMC12269698
Gene lists read by software from the paper's tables and supplementary files (Rummagene). Names were converted to human gene symbols, whatever the organism studied; row order is not kept.

Column: KHVI_A_2516322_SM2964.docx-0-Set; KHVI_A_2516322_SM2964.docx-2-Set
Genes (14): PSMD1, RPS18, RPS21, RPS20, RPS24, RPS25, RPS15, RPS26, RPS19, RPS16, RPS13, RPS5, RPS23, RPS17
